Source: Rummagene, which extracts columns of genes from supplementary tables. Genes are given as human symbols even where the study used another organism, and not in the table's order.

Genes (19): TPP1, SGCB, DDC, HTT, XPO1, MT-ND4, SMN2, GBA1, DNM2, TTR, GLA, CLN3, NTF3, MTM1, GAA, SGCA, SOD1, LRRK2, CLN6
Column: 42466_2020_Article_75.nxml--Target_or_reconstituted_gene

Paper: PMC7650126
